Paper: PMC12343831
Source: Rummagene, which extracts columns of genes from supplementary tables. Genes are given as human symbols even where the study used another organism, and not in the table's order.

Column: 41598_2025_15156_MOESM4_ESM.xlsx-Sheet1-Supplementary_Table_4_Complete_list_of_gene_expression_comparisons_between_BRCAa_NBHRa_and_HRi_HGSOC_evaluated_by_institutional_CGIP; 41598_2025_15156_MOESM9_ESM.xlsx-Sheet1-Supplemental_Table_9_Complete_list_of_gene_expression_comparisons_of_RBL_HGSOC_evaluated_by_OmniSeq_CGIP; 41598_2025_15156_MOESM10_ESM.xlsx-Sheet1-RB1_high
Genes (376): CXCL8, MAD2L1, GUSB, ICOSLG, RORC, LRG1, FCGR3A, CD37, EGR2, BATF, LY9, IL17F, PIK3CA, IFNB1, IL17A, CD163, TYROBP, TRIM29, TUBB, ID3, AIF1, MELK, IFIT2, LMNA, NKG7, PRDM1, TLR7, TDO2, CX3CL1, SIT1, IRF1, NCF1, IL2, IL7, MX1, MS4A1, IFNG, IL1A, ISG20, ZEB1, LILRB2, CD52, GZMK, NRP1, IKZF1, PDCD1, ITGB7, PSMB9, KLRK1, ALOX15B, RPS6, FCGR3B, PVR, VSIR, IL23A, TIGIT, CXCL9, CD74, ADGRE5, SDHA, MAGEC2, CCL3, CD33, TAGAP, CXCL1, TWIST1, CCNB2, IL10RA, KIR2DL2, IL2RA, CD4, CMKLR1, LYZ, CD276, LRP1, EFNA4, STAT1, IKZF4, CD63, STAT3, CD2, ITGA1, IKZF3, NCAM1, MPO, IL3RA, SSX2, CD14, GAGE10, CD274, LILRB1, NCR3, GBP1, CCR4, STAT5A, CD3D, CORO1A, CCR5, IFIH1, CEACAM1, CIMAP2, C1QA, ITGAL, PTEN, KRT7, IFITM2, ADORA2A, IL12A, MAGEA10, DMBT1, ARG1, CCL20, LCN2, OAS3, CTAG1B, LAPTM5, HMBS, CXCR6, CSF1R, GAGE13, IL2RB, CXCL10, IL21, IGSF6, IFI44L, NT5E, CD209, VTCN1, AKT1, CX3CR1, CCR6, PTGS2, CCL18, FCER1G, ZBTB46, LAMP1, PTPRCAP, TLR9, PTPN6, CCL22, M6PR, CDKN3, CD3G, CCL17, IL4, GPR18, BAGE, CRTAM, KLRD1, TNFRSF18, OAS2, IFI35, CLEC4C, FAS, TCF7, AXL, CD244, CD1C, STAT4, CD226, PIK3CD, EGR3, FOXP3, CD40, NCR1, IDO1, JCHAIN, TNFSF14, CD28, FCGR2B, SH2D1B, BRCA2, MTOR, FOXO1, CTAG2, NECTIN2, POLR2A, CD44, CD47, GZMA, JAML, BCL6, SKAP2, TNFAIP8, CD69, MADCAM1, CA4, SH2D1A, IFI6, LCK, S100A9, CD3E, XAGE1B, TNF, TNFRSF9, KLF2, ITK, IL10, TNFRSF4, ITGAM, GZMH, VEGFA, G6PD, CXCR3, IKZF2, SELL, CDKN2A, MYC, SLAMF7, IL1B, HIF1A, TOP2A, IL12B, TNFSF4, CD83, IL22, BUB1, CD1D, KIR2DL3, BCL2L11, CD86, CSF2RB, MMP9, ENTPD1, CCR7, CYBB, EOMES, IL2RG, PTK7, MRC1, TLR8, CEACAM8, CD19, ICOS, FOXM1, KIR2DL1, ITGAE, TLR3, SNAI2, VCAM1, IRF9, OAS1, LAMP3, BST2, CD53, TNFRSF17, CD40LG, EBI3, GRAP2, CD247, S100A8, TBP, NOS2, PCLAF, CD48, PRF1, TFRC, IDO2, CD6, ITGB1, MAGEA12, ISG15, TNFSF18, GATA3, CCR1, PYGL, IL18, CCL4, CD38, CXCR5, PTPN11, CD8A, IL15, STAT6, CTSS, IL6, HLA-DOB, TNFSF13B, MAGEA1, B3GAT1, LAG3, KREMEN1, CDK1, C1QB, POU2AF1, FCRLA, PDCD1LG2, IFNA17, ZAP70, GNLY, CD70, MAGEA4, IFIT3, SLAMF8, IFITM1, NFKBIA, HAVCR2, ID2, GAGE12J, FUT4, SNAI1, BTLA, MMP2, NFATC1, ITGAX, CIITA, CCL21, RIGI, IL13, CXCR4, EGFR, IFI27, ICAM1, MAPK14, CD79B, CBLB, PTPRC, KLRG1, EIF2AK2, DGAT2, KLRF1, CCL2, NOTCH3, CXCL13, CXCL11, CCL5, KLRB1, ABCF1, LST1, CD8B, SRGN, FASLG, IRF4, RB1, TGFB1, CTLA4, PTPN7, MIF, MLANA, CCR2, IFIT1, TNFSF9, TNFRSF14, CD160, FYB1, HGF, MAPK1, IL7R, GADD45GIP1, KRT5, IRS1, PECAM1, TBX21, TARP, NTN3, TNFSF10, ITGB2, TAP1, PMEL, CD68, BRCA1, TP63, MKI67, CXCR2, MAGEA3, IGF1R, CD22, GZMB, CD27, PGF, HERC6, SAMHD1, CD80, BCL2, CD79A, FCGR1A

Column: 41598_2025_15156_MOESM6_ESM.xlsx-Sheet1-Supplementary_Table_6_Complete_list_of_gene_expression_comparisons_of_RBL_vs_RBH_BRCAa_NBHRa_and_HRi_HGSOC_evaluated_by_CGIP
Genes (375): IGSF6, KRT7, IKZF4, MLANA, CEACAM1, CCL22, TBP, IL2, TNFRSF14, KIR2DL3, CD6, TCF7, NFATC1, CCR7, CXCR2, IFNA17, LILRB1, HERC6, CXCR5, ICAM1, CXCL13, NECTIN2, S100A9, CCL21, CCR6, KIR2DL1, TNF, TNFSF9, IL7, KLRD1, IDO1, GAGE10, MTOR, PECAM1, AXL, VTCN1, JAML, CCL20, KREMEN1, IL23A, SDHA, MAGEA3, LRP1, PTPN7, SH2D1A, PGF, TNFRSF9, CXCR3, CCL5, GRAP2, CD74, OAS1, CD27, IL22, MAD2L1, FUT4, ARG1, HAVCR2, FAS, CCL2, CD209, IDO2, XAGE1B, IFIT1, FCRLA, IL10RA, CSF1R, CCR1, IL17F, CD8A, IL12A, ADGRE5, MX1, CD38, TFRC, IL21, CD53, KLF2, AIF1, IGF1R, PRDM1, CXCL8, CD40LG, TNFSF13B, FCER1G, CD1D, SLAMF7, IL18, MMP2, GADD45GIP1, EGFR, VSIR, CDKN2A, MELK, ITGB7, TNFRSF18, IL15, ISG20, PDCD1LG2, IL12B, B3GAT1, HIF1A, LRG1, IFIH1, BCL6, EOMES, ITGB1, CMKLR1, CDK1, MRC1, GZMK, CORO1A, RIGI, IL13, NTN3, GPR18, MMP9, NCAM1, POLR2A, TNFSF4, KLRB1, KLRF1, GAGE12J, ITK, TNFAIP8, ICOS, CD80, TYROBP, KLRG1, SAMHD1, CD163, CD79B, LCN2, MAGEA10, PTPN11, IFI44L, AKT1, IFITM1, NRP1, TNFRSF4, ID3, ID2, PTEN, KLRK1, C1QA, IKZF1, C1QB, TLR8, CD47, MADCAM1, IFI27, TIGIT, TAP1, ABCF1, IFI35, GBP1, LAPTM5, IL4, LAMP1, LY9, CD160, TNFSF10, IL3RA, IFIT3, BCL2, GATA3, CCNB2, CD276, ICOSLG, NCF1, IL10, STAT1, PTK7, MYC, RPS6, BRCA1, IL1B, IRF4, DMBT1, MS4A1, CD48, GZMB, GNLY, MAGEA1, STAT6, IFIT2, CD79A, ZAP70, HGF, IKZF2, CD33, CD86, CXCR4, FASLG, CD244, STAT3, EIF2AK2, CLEC4C, TGFB1, NCR3, EGR2, VCAM1, LAG3, CTSS, CA4, CXCR6, LYZ, SKAP2, PTPN6, IFITM2, FCGR3B, BATF, PDCD1, CXCL1, FCGR1A, TDO2, CD3E, CCL4, GUSB, TARP, FOXP3, CD1C, SNAI2, NT5E, SIT1, GZMA, ENTPD1, LST1, PVR, NOS2, MAPK14, TLR7, TP63, ISG15, CD8B, IL1A, FCGR2B, MAGEC2, STAT5A, LCK, ITGAX, CD226, HMBS, KIR2DL2, TUBB, IFI6, CD52, CX3CR1, EBI3, CTLA4, CX3CL1, IL2RB, PTGS2, PYGL, IL7R, IRS1, DGAT2, CD2, POU2AF1, NOTCH3, PTPRC, CXCL11, OAS3, SLAMF8, IL2RG, STAT4, TAGAP, CD63, BAGE, HLA-DOB, IFNG, FOXM1, SRGN, PMEL, TWIST1, MAGEA4, BTLA, CYBB, LAMP3, CD4, NFKBIA, PTPRCAP, EGR3, BCL2L11, IRF9, IL17A, RORC, CSF2RB, FOXO1, TNFRSF17, MIF, CCR4, NCR1, SH2D1B, TNFSF18, GAGE13, BST2, ZEB1, SELL, IRF1, CD19, CIITA, ZBTB46, CD247, IL2RA, CD40, LILRB2, PIK3CA, CD3D, CD69, FYB1, CD22, SSX2, CD70, ITGAE, ITGAM, SNAI1, FCGR3A, ITGB2, CEACAM8, MAPK1, TOP2A, CCL18, ITGA1, PIK3CD, CIMAP2, BRCA2, CCR5, CD274, CD37, G6PD, MKI67, CCL17, S100A8, IL6, CD28, CD14, TLR3, JCHAIN, CD68, CDKN3, MAGEA12, VEGFA, CRTAM, BUB1, CCR2, ADORA2A, IFNB1, CTAG2, OAS2, CXCL10, TRIM29, TLR9, CD3G, NKG7, CXCL9, GZMH, PRF1, M6PR, IKZF3, TBX21, CD83, CTAG1B, LMNA, EFNA4, ITGAL, ALOX15B, MPO, KRT5, PSMB9, CCL3, PCLAF, TNFSF14, CBLB, CD44

Column: 41598_2025_15156_MOESM11_ESM.xlsx-Supplemental_Table_11-Unnamed_7
Genes (111): HAVCR2, IFIT2, IFI6, LY9, MIF, EIF2AK2, CD1D, NCR3, IGSF6, EGR3, GRAP2, FOXO1, PRF1, CD163, ITK, TGFB1, FASLG, IRF9, EOMES, GZMA, IFI27, GATA3, LILRB2, CTLA4, FCGR3B, PTEN, CCL22, SRGN, BTLA, PTPRC, IFI35, IL10, CD247, CCL18, SKAP2, JCHAIN, BCL2, KLRB1, IL6, MX1, MRC1, SH2D1A, RB1, CCL4, CD8A, GPR18, IL2RG, TNFRSF17, CD48, NFATC1, CD68, IKZF4, BST2, CD52, VSIR, IL7R, IFNG, IFITM1, S100A9, CD244, ISG15, KLRK1, KLRG1, KLF2, ZAP70, IKZF3, AIF1, EGR2, ITGB7, HLA-DQB2, SH2D1B, FUT4, OAS3, TLR8, IRS1, CCR6, IKZF1, CD83, CD1C, S100A8, PRDM1, SNAI1, CD79A, ADORA2A, KIR2DL3, CD86, PSMB9, GZMH, LYZ, TBX21, ID2, BATF, CCL3, CSF2RB, CD226, KLRD1, PTGS2, ITGB1, CD28, CD44, STAT4, JAML, SLAMF7, NCR1, AKT1, ITGAX, CRTAM, IL21, EBI3, TAGAP, CXCR2

Column: 41598_2025_15156_MOESM11_ESM.xlsx-Supplemental_Table_11-Unnamed_15
Genes (282): RORC, CD22, HIF1A, TAGAP, CCL21, GADD45GIP1, IL21, TLR7, IKZF1, GPR18, IL15, TNFRSF14, FCGR3B, CXCL10, HMBS, OAS2, CD40LG, CD247, FUT4, ADORA2A, IDO1, IL17F, ABCF1, IFIT2, IFIT1, TWIST1, STAT5A, CD86, TCF7, GUSB, TNFSF4, MAPK1, IL6, CD79B, FAS, PTPN6, PDCD1LG2, TNFAIP8, ICOS, OAS1, EGFR, HLA-DMB, CEACAM1, CD3D, M6PR, EFNA4, LAMP1, IL10RA, MELK, CCR4, C1QB, ITGB7, CCR1, JCHAIN, TGFB1, IL7, PTGS2, IL23A, NFATC1, IL1A, VCAM1, SNAI1, ZEB1, BCL2, TARP, TNFSF10, CD274, BRCA2, CDK1, IL12A, BUB1, CD3G, ITGB1, HLA-DOA, CCL18, CD226, TNFRSF17, PTK7, BTLA, CD8A, GZMH, VSIR, IFNG, TNFRSF9, CXCR2, CD3E, LRP1, FCGR2B, FCER1G, CSF2RB, CXCR3, ICAM1, KLRK1, CD4, FOXO1, CCL22, SLAMF7, JAML, GRAP2, ITGAE, CXCL1, IL2RG, STAT4, CD47, FASLG, TAP1, EBI3, KLRG1, CSF1R, MAD2L1, GNLY, NRP1, ID2, CCR5, ISG20, ALOX15B, PMEL, NKG7, PTPN11, CD37, NCR3, KIR2DL3, RIGI, TDO2, RPS6, HLA-DPB1, ITK, CD38, CD69, IKZF4, CXCL11, GZMB, CTLA4, MMP2, TIGIT, NFKBIA, TBX21, CA4, IL12B, TP63, PECAM1, SIT1, LYZ, CXCR6, CIITA, STAT3, CCL17, STAT1, PTEN, EIF2AK2, CD48, CCL5, CBLB, GZMA, SH2D1A, EOMES, CDKN3, ITGAL, IFIT3, IL3RA, IGF1R, KREMEN1, FOXP3, IFITM2, CD83, IL1B, CCL4, CD52, ID3, LST1, FCGR1A, HAVCR2, CD33, PTPRC, TLR9, MAPK14, CD244, IL2, CCL3, CLEC4C, CD6, FCRLA, CTAG1B, IL10, IGSF6, IFI44L, SNAI2, TNFSF13B, LY9, TNFSF18, LAMP3, HLA-F, CCNB2, CD70, ITGAX, CXCR5, HLA-DQA1, CD276, ENTPD1, PIK3CA, HLA-DOB, SELL, CD68, PSMB9, MMP9, CD74, EGR3, CCR6, FCGR3A, CRTAM, NT5E, PYGL, CD2, KLRF1, CYBB, IL7R, LILRB2, IFIH1, SKAP2, CD44, PRF1, LAG3, AKT1, CXCR4, KLRB1, HLA-C, GAGE10, TFRC, BCL6, HGF, TLR8, ADGRE5, CX3CR1, MS4A1, AIF1, GZMK, CTSS, IRS1, LAPTM5, HLA-DMA, BCL2L11, CCR7, CD63, IKZF3, PRDM1, NTN3, SAMHD1, TBP, CXCL9, HLA-DRA, CD163, HERC6, CD53, IKZF2, KLRD1, SRGN, PDCD1, ITGA1, FYB1, CD209, IL18, NCAM1, KLF2, MRC1, AXL, TLR3, CD28, EGR2, HLA-DQA2, CCL2, TYROBP, CX3CL1, SH2D1B, IFITM1, GBP1, CCR2, CXCL13, CD1C, VTCN1, DGAT2, IRF9, SDHA

Column: 41598_2025_15156_MOESM11_ESM.xlsx-Supplemental_Table_11-Unnamed_23
Genes (103): CD28, CD44, TLR8, CEACAM1, CCNB2, IGF1R, M6PR, MAD2L1, FCGR3A, PECAM1, TNFSF4, CCR5, PTPN6, LCN2, CD2, NRP1, PRDM1, CD244, CA4, FCGR3B, CCR6, IFNG, HLA-DRA, HLA-DRB1, IKZF2, IL2, CX3CL1, GPR18, FCGR1A, DMBT1, MAGEC2, CXCR4, CTLA4, LAPTM5, IRF9, CXCR3, LAMP1, SNAI2, PMEL, TLR7, HIF1A, CD74, IFIT1, ID2, IL1A, IL18, CD69, FUT4, LST1, BRCA2, PTPN11, CXCL1, IL12A, GRAP2, CD40LG, SKAP2, PIK3CA, TAGAP, CD38, KLRB1, EBI3, IFIT3, IRS1, IL12B, IGSF6, ENTPD1, ISG20, EIF2AK2, NFATC1, IKZF4, KREMEN1, CD47, IL17A, CDKN3, HAVCR2, GAGE13, SDHA, CD1C, CD276, CXCR2, TNFSF9, KIR2DL3, LMNA, XAGE1B, OAS1, RORC, PYGL, KLRF1, PTGS2, TLR3, TNFAIP8, VTCN1, ITGB7, TNFSF13B, TARP, IL2RG, EGFR, CTAG1B, FOXO1, PTEN, ITGAE, HLA-DQA1, SH2D1A

Column: 41598_2025_15156_MOESM11_ESM.xlsx-Supplemental_Table_11-Unnamed_30
Genes (216): IFIT1, FASLG, GZMK, TIGIT, SH2D1A, HLA-DOB, CD8A, DGAT2, CEACAM1, CSF2RB, EGR2, IL3RA, CCR7, ABCF1, CD86, GAGE10, CD3G, IFIT3, CRTAM, CD2, CD40, CXCR5, LAMP1, HERC6, LRP1, IL15, C1QB, NKG7, CXCL10, LAG3, HLA-DQB2, CD38, IFIH1, TLR3, FCGR1A, KLRD1, IL18, IKZF4, STAT1, IL7R, PRDM1, IL12A, IKZF2, IFI44L, KLRK1, HLA-DMB, IGF1R, ENTPD1, ITGB7, CCL4, HLA-DQA1, CD274, CD28, SH2D1B, IGSF6, SIT1, IFITM1, PTEN, IL1A, LST1, IRF1, CD63, CCR5, CXCL9, SLAMF7, CD48, EIF2AK2, IKZF3, CDKN3, IFNG, RIGI, CD68, EOMES, CD3E, IL12B, GBP1, CD74, TLR8, EGR3, MAPK14, HAVCR2, CD69, GPR18, TNFAIP8, BCL6, IL10, CD33, CD40LG, CCL21, IL7, CCR6, CCL3, CCL17, TYROBP, CTLA4, ITGAE, OAS1, VCAM1, TWIST1, CXCR3, TNFSF13B, FCRLA, IRS1, BUB1, MELK, LY9, MRC1, TBX21, CD226, CD47, ITGB1, PTK7, CD52, TBP, TNFSF18, M6PR, SRGN, TNFRSF14, GADD45GIP1, FCGR3B, CD1C, HMBS, HLA-DRA, TNFRSF17, SDHA, ID3, CX3CL1, MAD2L1, NT5E, PTPN11, PDCD1LG2, CCL5, CD80, PTPN6, IFITM2, MAPK1, GUSB, IL6, CD209, JAML, IDO1, STAT5A, CCR4, SKAP2, CD247, FUT4, FOXO1, LCK, LAPTM5, HGF, TAGAP, EBI3, HIF1A, ITGA1, HLA-DQA2, GZMB, MMP2, ITGAL, PYGL, TFRC, TLR7, GZMH, TCF7, SAMHD1, FYB1, STAT3, BTLA, CD6, FCER1G, CD83, TAP1, CIITA, CCL2, PRF1, IFI27, CTSS, HLA-DPB1, IL2RG, ICOS, TNFSF10, IL1B, PTGS2, CD276, TARP, CCL18, PSMB9, NFATC1, RPS6, TNFRSF9, ID2, CD244, TNFSF4, EGFR, MS4A1, BST2, CXCR6, KREMEN1, KLRB1, HLA-DMA, GZMA, CBLB, MMP9, TNF, KLRF1, SNAI1, SNAI2, NRP1, IL10RA, JCHAIN, BRCA2, FAS, CXCR4, LAMP3, IRF9, ZEB1, PIK3CA

Column: 41598_2025_15156_MOESM11_ESM.xlsx-Supplemental_Table_11-Unnamed_38
Genes (5): CD276, LCK, GADD45GIP1, HMBS, ABCF1

Column: 41598_2025_15156_MOESM11_ESM.xlsx-Supplemental_Table_11-Unnamed_46
Genes (86): NKG7, NCR1, CCNB2, CD27, CCL4, CD68, CD244, KLRG1, TGFB1, IFIT2, KLRD1, TBX21, CCL2, SRGN, SH2D1B, GPR18, IL21, KLRB1, NCF1, JCHAIN, PRDM1, LAG3, LCN2, TLR8, MIF, ZAP70, CCL18, FASLG, MRC1, LILRB2, EGR3, IFI6, EOMES, SNAI1, IL10, CRTAM, PCLAF, CD52, IKZF3, CD48, ZBTB46, KREMEN1, KLRK1, PTGS2, BATF, GAGE12J, PTPRC, CCL22, CD160, GZMA, SLAMF7, CD79A, AIF1, CD8A, POU2AF1, LY9, IFIT1, IRF4, CSF2RB, XAGE1B, IL10RA, CD226, GATA3, HLA-DQB2, CD53, CD1C, EGR2, CD274, TNFRSF17, CYBB, KLF2, ID2, GAGE13, GZMH, POLR2A, S100A8, CCL3, HLA-DQA2, JAML, PRF1, LYZ, ITGB1, TNFSF9, STAT4, IL6, IL7R
